Paper: PMC11987193
Source: Rummagene, which extracts columns of genes from supplementary tables. Genes are given as human symbols even where the study used another organism, and not in the table's order.

Column: 13578_2025_Article_1383.nxml-Table_1-Genes
Genes (15): COL1A1 COL6A3 DHCR24 E2F1 FN1 GAPDH HK2 ID3 INSIG1 ITGA1 LDHA LDLR MYD88 THBS2 TLR4
